Gene lists read by software from the paper's tables and supplementary files (Rummagene). Names were converted to human gene symbols, whatever the organism studied; row order is not kept.

Genes (843): RUNX1T1, LAMP2, SAA1, CD80, TPT1, HBEGF, PLAT, CD70, PRKDC, PGK1, CXCL5, KLK1, BCL3, SFTPD, ERBB2, CDK4, CSF1, CXCL9, CD7, CCL15, MTMR4, PPBP, JAG1, PRL, FLT3LG, IL33, CCL1, CERT1, AGRP, INPP5D, TFRC, FRS2, SMAD7, GPNMB, CRLF2, IL6R, CCL4, CAMP, CCNB1, ITCH, BMP7, BMP6, DLL1, RARB, PEPC, MTM1, GYPA, P2RX5, IL17C, ACTG1, DAND5, IL17F, PARP2, CD5, TFF2, FOXO1, CASP8, IL12A, PTPRS, ARTN, IL3, RAB3A, STAT3, CD36, MMP12, DLK1, SLC25A6, FOXP1, SHBG, ROBO3, DCUN1D1, RETN, NCOR1, BDNF, PIMREG, SERPINF2, NID1, ENC1, CD52, FANCC, SFRP1, AGR2, SMAD2, ITIH4, MMP8, CCN3, NFKB1, FAS, LGMN, CCL8, PAK1, BID, ID2, SMAD4, ADAM9, F13A1, HSF1, CPT1C, PDCD1, PRDM1, JAML, KITLG, PTPRC, CCL13, RIN1, HMGA1, CR1, FIG4, TFPI, CCN1, BTC, SFRP2, NFKB2, E2F1, RAB1A, TPMT, WFDC2, IGFBP5, IL15, IDS, RAB4A, FOLR3, GPX4, IL3RA, IRF4, KRT7, TGFA, HSBP1, STAT1, APOB, CCN2, CD34, MBP, NPY4R, ESM1, CCND2, SERPINE1, EGFR, FGF19, A1BG, CCL28, BIRC3, IGFBP4, CXCR5, FOLR2, RHOA, LIMD1, MEP1A, DLX4, PRTN3, TLR3, CRTAM, CALCA, PLK2, BMP4, SGSM3, NEDD4, SDC1, RAB3IL1, DDB2, KDM5A, PROK1, XRCC1, CCL3, HEY2, PHB1, EWSR1, TOP2A, ID1, MMP13, RBM3, CD55, LYVE1, IL27, PCSK9, HNRNPM, TAF12, NCOR2, CD24, AQP6, MOK, STAT4, AREG, IL2RB, IFNL3, MMP10, CASP3, IL23A, PECAM1, IFI6, GSTM4, IL17A, EIF3B, TEX2, IL5, ARF4, PDCD2, LEP, CD53, GDNF, GBP1, EDNRB, IL16, TIMP1, BMP5, FRAT1, MTMR2, XCL1, CCL23, APEX1, LDLR, GPRASP2, MERTK, BTLA, CSF2RB, CBX3, IGFBP6, MYOZ3, MYD88, INSL4, VDR, EEF1B2, THAP3, CHEK2, MTF2, HMGB2, PTMS, CCL14, COL4A5, FAF1, BAK1, CAV3, MYC, P2RY1, PIM2, TLR4, CD177, FUS, VEGFA, PTPRT, NOS2, CUL2, FGF7, PROC, TRAF4, FABP1, FCER2, OLR1, LMO2, IL23R, OCM, XPO1, DNMT1, IRS2, TFPI2, NTF4, SOX9, MTMR7, IL37, GATA4, SNX3, EPCAM, BRPF3, RB1, HMGN2, APBA1, IL1A, AURKB, LAMP1, LRIG3, TP53, FGF9, BECN1, ATR, TREM2, SFRP5, TFF3, DKK1, HLA-DPB1, GPRASP1, INPPL1, ARF3, RAB35, PRSS3, DKK3, ICAM2, TIMP3, RUNX3, NAMPT, JAM2, SDC3, CD27, PSPN, TGFB3, KRT8, RRP8, SP1, MUC3A, CREB1, LMNB1, CRP, PIGK, FGF21, IL32, CYTL1, FPR1, S100P, APLF, ULBP3, TMED2, IL34, SERPINF1, BAD, RGMB, ERVMER34-1, APOC2, RAB5A, GSTP1, MPHOSPH10, CD3E, IL2RG, GFAP, CD14, SOS2, ARL3, SERPINA1, ING1, RAG2, CCL17, CD48, RAB8A, TPM2, WIF1, RUNX1, DDAH2, EGF, CD59, AXL, ALCAM, ARL1, CNTF, UBE2B, INHBA, TNF, OSBP, SACM1L, SLK, GAS1, APOC1, BUB1, BNIP3, IL20, FSTL3, VIP, MEP1B, CSF3, UBE2T, NFKBIA, CD2, SSR4, ATP5PD, IL12B, HGFAC, NRG1, KLK14, BRCA1, CAV2, VRK1, FRZB, MIA, IL2, PROS1, MMP11, ADAM8, PTK2, NME1, TXNRD1, IL7R, PCNA, PRORP, XPNPEP1, DKK2, MXD4, RAC1, CXCL12, NUCB2, C1QC, APC, MUC2, FGF23, ECT2, CD47, IL6, IL22, KLF4, TFF1, ULBP2, DPP4, AMH, IL36G, KLK11, CD302, BLNK, PLK1, ANXA2, MUC17, BAX, MTMR9, CDK1, P2RY12, MCM5, IL1R2, CD1A, CD40LG, INS, IFNA1, OCRL, CADM1, MTMR6, GRB2, SOCS1, AGAP2, SDC4, MTMR3, ATP6V1F, TGM3, GSTM3, IRAG2, CD69, PAK5, CTLA4, DDX17, MPP3, CCL25, PARP1, CD38, CXCL6, CSF1R, JAK3, MMP2, RSPO1, GMFG, TLR2, GCHFR, IFIT2, MYCN, CCL5, BPI, MMP3, CDH11, EDA, HNRNPR, PCGF2, TCEA1, MUC5B, DDB1, CCL26, PAK2, CCL18, LY75, IL26, SERPINA10, CORIN, CKAP2, LAG3, CD44, CCL20, RAB2A, GPM6B, NRCAM, CCL27, AFP, KIT, BCL6, ABCG2, FABP2, PLEC, TF, CCL24, CCR7, CDC20, AQP1, APOA1, ITIH1, NT5C3A, THBS3, BRAF, PTF1A, CD63, WHR1, PRDX4, UCHL5, VWF, EP300, XRCC6, ICAM5, CD8A, NPY1R, WIPF1, WNT2B, CD22, HSPB1, PPP1R12B, S100B, IGF1R, ETV6, CKS2, TEP1, MIF, FOLR1, RIPK1, MTMR1, BMP2, L1CAM, CFLAR, BCL2, TGFB2, GDF15, IGF2R, C2, CDKN3, BEX3, SPI1, SPHK1, RAB10, MOXD1, IL19, DDIT3, LOXL2, RGMA, IFNG, TGM6, AKT1, JUN, RBL2, LIF, CDCP1, CYCS, IL25, ATM, SEC13, NCAM1, KLK3, FLT3, CD4, NRF1, PIR, SHD, FURIN, ITPKB, WDR1, AMBP, LBP, CALB1, IL31, NRP1, PARK7, ST14, CCL22, ERBB3, MYH11, CCN4, ID3, GP1BA, MLH3, MTMR8, CR2, GRP, POSTN, TOP1, IL9, PDIA6, IL13, RSPO3, MUC1, TAF4, CCL21, SF3B4, CGB3, AMFR, CCL19, MICA, MTA1, NEURL1, GPX1, IFNL1, IL2RA, NUSAP1, ASNS, SF3B3, HMGB1, SELL, MMP14, HPRT1, VSIR, CCNA2, PI4KB, MSLN, GDF2, CNTN2, CD28, EPHB4, IL17B, PAX2, FUT8, IRF2, PAX5, CD72, KIFAP3, GRB10, MED27, LUM, HNRNPC, MBL2, CNN2, CAV1, ICAM3, IL10, AZI2, IL11, IFI27, LCN2, PLCG2, VEGFB, SYNJ2, CLDN1, GAS6, SLC17A1, NUPR1, ANXA1, IL4, TGFB1, PRDX2, HNRNPF, KLKB1, TIMP2, MLKL, COMP, CSF3R, ACE, EDIL3, ORM1, UBE2A, FLNA, FOS, BRD4, NUB1, ETS2, HIF1A, HGF, SLC37A4, PLAUR, SAR1A, BCAM, PDGFB, MPZL2, ACY1, PDGFA, SDHB, THRB, OCLN, CD83, IL18, EIF3I, NTF3, F13B, NEK6, TREM1, CFTR, NEK2, GRN, MARK4, NUP88, S1PR1, PGF, THBS2, PDGFD, IGF1, GNLY, FABP5, RBP2, DMP1, IFNL2, JAK2, MMP7, IFT57, CD244, ATRN, ESR1, MET, RAB9A, FABP4, CASP9, CD9, FUT4, VCAM1, ICAM1, EDN1, ARF1, MT-CYB, TNPO3, MTOR, VTCN1, VEGFC, SBF1, ENPP2, ACTN1, MDM2, NBL1, SYNJ1, ARL6IP5, CCL2, CCL7, NME2, FSTL1, EPOR, RCC1, FST, NBN, MMP1, IGFBP3, HJV, VEGFD, CD276, LAYN, CDC5L, CD33, SLC26A3, CD81, CCL16, TIE1, SOST, RSPO4, GPC3, PIM1, TP73, TGM1, CD86, TSLP, EDNRA, CEBPA, B3GAT1, OTUB1, S100A6, TEK, LMNA, UBE2W, DAPK1, C1QA, PSMF1, RAD52, CD99, MUC6, IGF2, UBXN4, DKK4, P2RX1, TMOD3, FABP9, IL1B, UBE2C, FGF2, PROCR, FGF1, GRIP2, ISOC2, IL7, CASR, BCAS1, IL21, TJP2, RRAGC, DDR1, MICB, EZH2, CD58, JAK1, ULBP1, MLH1, RAB6A, PIGC, LAT2, NGF, MMP9, EEF1G, FASTK, CXCL8, LEPR, EPHB3, ETS1, MX2, KIF23, CD37, DCN, FN1, AMY2B, OVGP1, NOS3, ICOS, FETUB, TIMP4, TYRO3, NBR1, FGF4, CFB, DHRS2, C6orf58, AHSG, IGFBP2, MALL, AKT3, TGM2, SMAD3, EPHB1, STK4, POLR2C, ARF6, RPN2, PGAM5, CDC42, HYAL1, PSMD4, CD19, BMF, IL1R1, GSTM1, CCL11, CD79A, PABPC1, CRIPTO, BARD1, CSF2, PTEN, MRS2, MUC16, HMMR, TYRP1, PPIA, CD6, LTA, ACTB, UBE2N, EEF1A1
Column: 41586_2023_5728_MOESM2_ESM.xlsx-export-Unnamed_0
Caption: from mice treated with 3-IAA and FIRINOX (Extended Data Fig. 8f,g and Supplementary Tables **1**)  Protein screen comparing tumours isolated from 3-IAA and FIRINOX-treated mice to those isolated from FIRINOX-only-treated mice (control). Protein screen was performed and analysed as described in the Methods

Genes (14): NOX4, G6PD, SOD2, GPX3, GPX1, SOD1, SOD3, CAT, NOX3, IDH1, GPX7, NOX1, GPX2, GPX4
Column: 41586_2023_5728_MOESM16_ESM.xlsx-Fig_8a-Unnamed_0
Caption: **Source data**  Source Data Extended Data Fig. 8

Paper: PMC9977685
